Source: Rummagene, which extracts columns of genes from supplementary tables. Genes are given as human symbols even where the study used another organism, and not in the table's order.

Genes (7): ATP5F1C COX5B COX6B1 GAPDH HSPD1 NDUFS2 UQCRB
Column: 1471-2350-13-31.nxml--Gene
Caption: SNPs within the set of candidate genes (Table **2**)  SNPs evaluated in the studyNDUFS2UQCRBCOX5BCOX6B1ATP5C1GAPDHHSPD1

Paper: PMC3420261
